Paper: PMC5342384
Gene lists read by software from the paper's tables and supplementary files (Rummagene). Names were converted to human gene symbols, whatever the organism studied; row order is not kept.

Column: oncotarget-07-54825-s003.docx-5-Gene
Caption: called and filtered, 166 (83.4%) were confirmed by Sanger sequencing (Supplementary Table S2 and **S3**)
Genes (6): ASXL1, FLT3, JAK2, PTPN11, SETD2, TP53

Column: oncotarget-07-54825.nxml--Gene
Caption: the cases with no recurrent cytogenetic abnormalities according to the 2008 WHO Classification, 92.3% (**4**)  Comparison of mutation profiles and clinical characteristics between AML-MRC and AML-NOSAgeSex(male/female)Complete remissionRelapseBone marrow transplantationGene mutationASXL1CEBPADNMT3AFLT3-ITDFLT3-TKDIDH1IDH2NPM1NRASPTPN11RUNX1SETD2TET2TP53WT1JAK2
Genes (19): ASXL1, BRAF, CBL, CEBPA, DNMT3A, FLT3, IDH1, IDH2, JAK2, KIT, KRAS, NPM1, NRAS, PTPN11, RUNX1, SETD2, TET2, TP53, WT1

Column: oncotarget-07-54825.nxml--Unnamed_0
Genes (14): ASXL1, CEBPA, DNMT3A, IDH1, IDH2, JAK2, NPM1, NRAS, PTPN11, RUNX1, SETD2, TET2, TP53, WT1

Column: oncotarget-07-54825-s004.docx-0-Gene
Caption: PCR and fluorescent fragment length analysis. Primers used for Sanger sequecing are summarized in **Supplementary Table S8**
Genes (11): ASXL1, CEBPA, DNMT3A, IDH1, IDH2, JAK2, KIT, KRAS, NPM1, NRAS, PTPN11

Column: oncotarget-07-54825-s004.docx-1-Gene
Caption: PCR and fluorescent fragment length analysis. Primers used for Sanger sequecing are summarized in **Supplementary Table S8**
Genes (5): RUNX1, SETD2, TET2, TP53, WT1
